Source: Rummagene, which extracts columns of genes from supplementary tables. Genes are given as human symbols even where the study used another organism, and not in the table's order.

Genes (19): GATA4, PBX1, LHX1, RFX2, GATA1, TBX3, NCOR2, CREB3L4, HNF4A, VDR, PPARD, CTNNB1, TEAD3, E2F1, MYBL1, SMAD4, ZFP42, HSF2, EOMES
Column: 41467_2024_51212_MOESM9_ESM.xlsx-2_Distal_germline-Unnamed_5

Genes (10): DMRTA1, HMGB2, HNF4A, JUNB, PPARD, ZFP42, PBX1, EGR1, TESMIN, TUT7
Column: 41467_2024_51212_MOESM9_ESM.xlsx-3_Proximal_germline-Unnamed_5

Genes (60): ZNF593, ZNF706, BDP1, POGK, CTNNB1, CDX1, TCF7L2, ZNF622, RNF216, HSF1, HIVEP1, POGZ, CDC5L, TBX21, DNAJC1, SMARCC2, RFX3, MAX, TFAM, LIN54, CREB3L3, SNAPC4, ZNF207, TFDP2, HMG20A, POLE4, ZNF689, EDF1, HOXA5, RALY, JUND, SMAD7, SMARCA1, ZFP42, TUT7, MLX, LHX1, NFIC, DNAJC2, MYRF, ELF2, JAZF1, CRAMP1, TBP, ZBTB38, TBX2, TEAD3, SMARCE1, BAZ2B, SF3A2, PBX1, HINFP, NCOR1, E2F2, GRIPAP1, ARID1B, TFEB, ZNF581, CEBPZ, ZNF277
Column: 41467_2024_51212_MOESM9_ESM.xlsx-4_Mammalian_orthologs-Unnamed_7

Genes (53): JUP, SMAD6, SSRP1, TESMIN, MYB, TFEC, NFIA, TIGD1, UBTF, HMGB3, CDX2, HMG20B, PPARA, GATA4, VDR, GATA1, ATF4, CREB3L4, NCOA5, EGR1, HIVEP3, NCOR2, ELF1, RFX1, E2F1, ONECUT3, MYRFL, TSC22D3, SMARCC1, HOXB5, PBX2, DMRTA1, TBPL2, HNF4A, RPS6KB2, TUT4, LEF1, USF1, CHRAC1, PPARD, GMEB1, EOMES, TEAD4, ZBED1, HNF4G, ZNF280D, HSF2, TBX3, LHX5, SMAD4, SMARCA5, TFDP3, ZFP36L1
Column: 41467_2024_51212_MOESM9_ESM.xlsx-4_Mammalian_orthologs-Unnamed_8

Genes (25): HSF2, CTNNB1, TUT7, CREB3L4, VDR, EOMES, MYBL1, JUNB, DMRTA1, EGR1, HMGB2, TEAD3, NCOR2, HNF4A, GATA4, TBX3, RFX2, TESMIN, E2F1, LHX1, SMAD4, ZFP42, PBX1, PPARD, GATA1
Column: 41467_2024_51212_MOESM9_ESM.xlsx-7_GO_-_reproduction_in_human-Human_orthologs_with_GO_involved_in_reproduction_Distal_germline

Paper: PMC11317507
